Paper: PMC11549120
Gene lists read by software from the paper's tables and supplementary files (Rummagene). Names were converted to human gene symbols, whatever the organism studied; row order is not kept.

Column: 432_2024_Article_5988.nxml-Table_2-Gene
Genes (14): AIM2, CASP1, CASP3, CASP6, CASP8, ELANE, GSDMA, GSDMC, IL18, NLRP3, PJVK, PLCG1, PYCARD, TNF
